Source: Rummagene, which extracts columns of genes from supplementary tables. Genes are given as human symbols even where the study used another organism, and not in the table's order.

Genes (273): GRK2, FETUB, CSK, PKM, CCL11, TREM2, PGF, GABARAP, RNF122, PAPPA, GDF15, CDCP1, ECRG4, CMA1, SNX4, C1QTNF3, PITPNB, DKK1, CHST2, CBX5, NUP210L, HMGB1, EFNA3, ATP1B1, DPY30, RBBP6, C7, STX7, ERO1A, TFF3, HSPA1L, MRC2, TAGLN, SFRP1, ARPP19, FER, IGF1, PDCD1, IL36A, MSTN, KRTDAP, ALPL, ANXA1, LRRC74A, LRP1, ALB, EXTL2, EPHA2, FLT3, VSTM4, ALPI, SPARC, PTPN2, PGK1, IL36R, PAK3, COX4I2, CSF2, DNAJB1, IL18BP, UFC1, PRL, LCORL, LAYN, BCL2A1, LRTM2, PPY, GBP6, DCK, SYNCRIP, UBE2G2, ANXA2, IL10RB, IL6, KLK14, CSF1R, SVEP1, FAM241A, SEL1L2, TINF2, F11, FCRL4, GM2A, PI3, ROBO3, CAMK2D, HDGF, GDF11, C3, MAPK1, BTG2, CST2, STC1, C1QBP, CYCS, PA2G4, MCEMP1, FBLN5, EPHA1, SYTL4, STAB2, OPCML, IL17F, DLL1, SIGLEC7, MATN3, TRIL, DHFR, CHAD, CCL14, PDXK, ABLIM3, EDF1, AZGP1, ANGPT2, MACROD1, BMPR2, LTA, F7, RSPO4, EIF5A, CSF3, CLU, TBP, AURKB, UBE2I, TPRKB, KIF16B, IL1RAP, PIGR, PIK3C2A, MGAT1, TMEM106A, FKBP4, CPLX2, ZPBP2, NPPB, NCK1, TNFRSF10A, STX6, CLEC4D, CCL23, DES, CST8, ENTPD1, FAP, LRPAP1, BIRC5, WFDC2, ASAH2, MAPKAPK5, RIDA, HSD17B10, IMPDH2, PTPN11, KLK5, NDC80, COL10A1, TOP1, ST6GALNAC2, AIF1, C1QTNF9, STMN1, F10, MAPK13, HK1, EEA1, NR1H2, ST6GALNAC1, TNFSF18, USP21, PLG, MAPK3, C6, VEGFA, C3orf18, SLPI, COL23A1, LTF, YBX2, AMH, PPP3R1, H2AZ1, SPINK9, PI15, ACY1, NSFL1C, MAP2K3, TIMP4, DNAJB9, PSMD7, TXNIP, SPON1, MARCKSL1, DYNLRB1, PCSK7, IL10RA, GAPDH, CXCL8, TNFRSF10D, B2M, IGFL3, PLA2G2A, RGMA, DSG2, PSIP1, AURKA, RGS19, GORAB, OMD, PAPSS1, ERLEC1, TBCA, TPO, SKIL, KLK6, TNFRSF11B, MAP2K4, LYZ, CCL3, HIPK3, ITGB5, TIMP1, IL3RA, FGG, ENDOU, ELL, STX1A, COTL1, ENO2, XRCC6, CCM2, BACH1, UBE2E1, BRF1, DSG1, SFRP2, SERPINA3, CLIC1, C1QC, STAB1, CHEK2, ELK1, ANTXR2, MST1R, BCL2L1, MYOM3, ARFIP2, NMT1, KYNU, RAN, CBLN1, APOB, CHRDL1, CAMK1D, NPIPB3, F9, DDR1, JAM2, PDCD1LG2, UPK3BL1, GCK, NACA, LRRK2, KERA, IGFBP7, CLEC2D, PTGDS, CNDP2, DKK4, PPBP, RNASE6, GHR
Column: DAD2-14-e12280-s002.xlsx-Table_S6_-_SOMAmer_details-Unnamed_4
Caption: SUPPORTING INFORMATION  Click here for additional data file

Genes (37): FCRL4, PLG, WDR35, APOC2, ANXA2, GM2A, CCL16, ABO, GDF15, BCHE, KYNU, CST1, ASAH2, F7, CFH, FUT2, TECPR2, PGPEP1, PLA2G2A, RNASE6, PDCD1LG2, COLEC11, CCL23, ARHGEF3, VWF, EPHA1, ACKR1, C1QC, APOE, TRIM58, MATN3, HRG, MS4A4A, KNG1, IL1RAP, RORA, TNFAIP1
Column: DAD2-14-e12280-s002.xlsx-Table_S7_-_BayesR_GWAS-Unnamed_2
Caption: SUPPORTING INFORMATION  Click here for additional data file

Genes (39): CST8, VEGFA, LYZ, ALPI, F11, IMPDH2, PLA2G2A, FCRL4, IL1RAP, PCSK7, MAP2K4, CCL23, CBLN1, PDCD1LG2, TBCA, ALPL, GM2A, C1QC, F7, ANXA2, YBX2, RNASE6, CST2, CCL14, ASAH2, MATN3, DYNLRB1, EPHA1, IL3RA, SERPINA3, LRPAP1, DHFR, CSF3, PLG, MAPKAPK5, TREM2, KLK6, GDF15, KYNU
Column: DAD2-14-e12280-s002.xlsx-Table_S7_-_BayesR_GWAS-Unnamed_12
Caption: SUPPORTING INFORMATION  Click here for additional data file

Genes (36): RNASE6, FCRL4, MATN3, EPHA1, MAPKAPK5, VEGFA, DYNLRB1, ALPI, ANXA2, DHFR, LRPAP1, IL3RA, C1QC, GDF15, F11, PLG, PDCD1LG2, IMPDH2, PCSK7, PLA2G2A, F7, CCL23, CST2, KLK6, CCL14, CST8, CBLN1, KYNU, TBCA, YBX2, ASAH2, LYZ, CSF3, SERPINA3, IL1RAP, MAP2K4
Column: DAD2-14-e12280-s002.xlsx-Table_S8_-_pQTL_look-up-Unnamed_3
Caption: SUPPORTING INFORMATION  Click here for additional data file

Genes (23): KYNU, ABO, CST1, C1QC, PDCD1LG2, CFH, KNG1, MS4A4A, PLA2G2A, PLG, FCRL4, FUT2, APOE, TNFAIP1, CCL23, EPHA1, ACKR1, APOC2, COLEC11, ASAH2, CCL16, ARHGEF3, HRG
Column: DAD2-14-e12280-s002.xlsx-Table_S9_-_GWAS_Catalog-Unnamed_2
Caption: SUPPORTING INFORMATION  Click here for additional data file

Genes (27): IL3RA, KLK6, CCL23, C1QC, ALPL, MAP2K4, CST8, PDCD1LG2, FCRL4, CCL14, PCSK7, MAPKAPK5, CSF3, PLA2G2A, ASAH2, YBX2, KYNU, F11, EPHA1, VEGFA, TREM2, DYNLRB1, CST2, PLG, TBCA, SERPINA3, ALPI
Column: DAD2-14-e12280-s002.xlsx-Table_S9_-_GWAS_Catalog-Unnamed_4
Caption: SUPPORTING INFORMATION  Click here for additional data file

Genes (12): F7, GM2A, CCL23, C1QC, GDF15, LYZ, EPHA1, ANXA2, KYNU, PDCD1LG2, PCSK7, RNASE6
Column: DAD2-14-e12280-s002.xlsx-Table_S11_-_eQTL_colocalisation-Unnamed_2
Caption: SUPPORTING INFORMATION  Click here for additional data file

Genes (20): IL18BP, ALPI, F7, ANXA2, MATN3, IL3RA, ANTXR2, GHR, TREM2, WFDC2, LYZ, MAPKAPK5, LRPAP1, PLA2G2A, PDCD1LG2, PIGR, PCSK7, SERPINA3, IL1RAP, CSF1R
Column: DAD2-14-e12280-s002.xlsx-Table_S13_-_BayesR_EWAS-Unnamed_12
Caption: SUPPORTING INFORMATION  Click here for additional data file

Paper: PMC9019629
